Paper: PMC7071599
Gene lists read by software from the paper's tables and supplementary files (Rummagene). Names were converted to human gene symbols, whatever the organism studied; row order is not kept.

Column: 12864_2020_Article_6628.nxml--TF_name
Caption: TSS were determined using the Ensemble Biomart tool (Sus scrofa assembly 11.1, gene 99) [**2**]  Significantly over-represented binding motifs in the promoter region of transcripts showing a similar expression patternMZF1TFAP2A(var.2)TFAP2CTFAP2BPOU2F2RHOXF1GRHL2NRLNr2e3MecomMafbTFAP4TAL1::TCF3Hes2MAFG::NFE2L1RUNX1ASCL1Myod1ZNF24NEUROD1SNAI2FIGLARESTMSCNR4A2VDRNR2F1FOSL1::JUNDMAX::MYCZEB1SRYZNF354CBcl6RFX4RFX3Ascl2MyogTcf12TBP
Genes (25): ASCL1, FIGLA, GRHL2, MSC, MZF1, NEUROD1, NR2F1, NR4A2, NRL, POU2F2, REST, RFX3, RFX4, RHOXF1, RUNX1, SNAI2, SRY, TBP, TFAP2B, TFAP2C, TFAP4, VDR, ZEB1, ZNF24, ZNF354C

Column: 12864_2020_6628_MOESM3_ESM.xlsx-Sheet1-Gene_Symbol
Caption: To investigate if the expression patterns of the **3**  Additional file 3. Supplemental document 3 RUNX1 targets, the 33 RUNX1 target genes that have RUNX1 binding site from Class 5
Genes (33): ACP5, ARG1, ARHGDIB, CCR5, CD40, CD79B, CLEC5A, CXCL2, EBI3, EMP3, ENTPD3, FCER1G, GBP1, ICAM2, IFI30, IFIT3, IL1A, IL27RA, KMO, LCK, LYST, MX1, PIK3CG, PRKCB, PSMB8, RGS18, S100A8, SELPLG, SLA, SNX10, TLR2, TYROBP, VAV1
